Paper: PMC10587888
Gene lists read by software from the paper's tables and supplementary files (Rummagene). Names were converted to human gene symbols, whatever the organism studied; row order is not kept.

Column: etm-26-05-12239.nxml--Gene
Caption: of the hub genes in the current study obtained from TargetScan are listed in **Table I**  A summary of miRNAs that regulate hub genesCOL6A2COL5A2COL12A1COL5A1COL6A1LUMCOL3A1
Genes (7): COL5A1, COL3A1, COL5A2, LUM, COL12A1, COL6A1, COL6A2
